Paper: PMC7082942
Gene lists read by software from the paper's tables and supplementary files (Rummagene). Names were converted to human gene symbols, whatever the organism studied; row order is not kept.

Column: 13046_2020_1558_MOESM2_ESM.docx-1-Primer_set
Caption: Human MYCN-amplified (IMR-3**2**)  Additional file 2 Table S1. The oligo sequences for constructs. Table S2. Primers for qRT-PCR and ChIP. Table S3.P values for differences between experimental groups in figures
Genes (7): BIRC5, CSF2RB, FOS, NFKBIA, PARP4, RUNX1, TNFSF10
